Paper: PMC6873931
Source: Rummagene, which extracts columns of genes from supplementary tables. Genes are given as human symbols even where the study used another organism, and not in the table's order.

Column: nihms-1044990.nxml--Immune_Parameters
Caption: brief summary of immune changes during CCI-induced neuropathy and BIRT377-mediated effects are listed in **Table 1**  A brief summary of changes in immune factors following CCI and BIRT377 treatmentCCI+ BIRT377##CCL2IL-1βTNFIL-10TGFβ−1CD11bCD3FOXP3IL-17AGFAPTMEM119
Genes (7): CCL2 FOXP3 GFAP IL10 IL17A TMEM119 TNF
